Paper: PMC7482646
Gene lists read by software from the paper's tables and supplementary files (Rummagene). Names were converted to human gene symbols, whatever the organism studied; row order is not kept.

Column: bvaa105.nxml--Gene
Caption: The phenotype characteristics of these patients are illustrated in **Table 3**  Phenotype characteristicsACANFANCBGDF5GH1GNASHRASIGF1RIKBKGLHX4MMP13NOGNPR2OBSL1PTPN11RUNX2TP63
Genes (16): ACAN, MMP13, NPR2, GDF5, PTPN11, TP63, GH1, GNAS, NOG, HRAS, IGF1R, OBSL1, IKBKG, RUNX2, FANCB, LHX4
